Source: Rummagene, which extracts columns of genes from supplementary tables. Genes are given as human symbols even where the study used another organism, and not in the table's order.

Genes (107): ACP6, AMN, ARNT, ARTN, ASAH2, ATP6AP2, BGN, BST1, C2, CA12, CA5A, CA6, CALR, CAPG, CCL15, CCL3, CCL8, CD300LF, CHI3L1, CHIT1, CLEC4C, CLEC7A, CLSPN, CLSTN3, CNTN2, CRHBP, CRTAC1, CSF2RA, CSNK1D, CSTB, CTSH, CXCL6, DDAH1, DGKZ, DKKL1, EBI3, ENPP7, FCGR2A, FCGR2B, FCRL3, FCRLB, FGF2, FGF5, FOLR3, FOSB, FUCA1, GPC5, HDGF, ICAM2, IL10RA, IL17RA, IL17RB, IL18R1, IL24, IL33R, IL7R, JUN, KAZALD1, KLK12, KPNA1, LAIR2, LILRB2, LILRB5, LRIG1, LRRN1, LTA, LY75, MAGED1, MBL2, MDGA1, MEP1B, MIA, MICA, MME, MSLN, MSMB, NBL1, NBN, NINJ1, NQO2, NRTN, OSMR, PADI2, PDGFRB, PILRA, PILRB, PLAU, PODXL, PON2, PPM1B, PSMA1, PVALB, PXN, QPCT, RARRES1, RASA1, RSPO3, SERPINB8, SIRPA, SIRT5, SLAMF8, SPARCL1, TLR3, TNFRSF10C, UMOD, XG, XPNPEP2
Column: 13073_2020_755_MOESM2_ESM.xlsx-Table_S4-Unnamed_8
Caption: protein measurement” (EFO_0007937) was used for the search in NHGRI-EBI GWAS Catalog (accessed February **2**)  Additional file 2: Table S4. Summary of the identified independent pQTLs. Table S5. Overlap of cis-eQTLs with cis-pQTLs. Table S6. Disease association with the pQTLs

Genes (30): BST1, CA6, CAPG, CD300LF, CHI3L1, CLEC4C, CXCL6, DKKL1, ENPP7, FCGR2A, FCGR2B, FCRL3, FGF2, HDGF, IL17RB, IL18R1, IL33R, IL7R, LRIG1, LRRN1, LTA, LY75, MDGA1, MIA, MSLN, NQO2, PILRB, PON2, PVALB, QPCT
Column: 13073_2020_755_MOESM2_ESM.xlsx-Table_S5-Unnamed_3

Genes (16): CD300LF, CHI3L1, FCGR2A, FCRL3, IL18R1, IL24, IL7R, LTA, LY75, MME, MSMB, PILRA, PVALB, SLAMF8, TNFRSF10C, UMOD
Column: 13073_2020_755_MOESM2_ESM.xlsx-Table_S6-Unnamed_4

Paper: PMC7310558
